Paper: PMC2263127 (part 6 of 9)
Source: Rummagene, which extracts columns of genes from supplementary tables. Genes are given as human symbols even where the study used another organism, and not in the table's order.

Column: pone.0001816.s001.xls-Ras_down_Bild-Symbol
Genes (1991): AAK1, ABAT, ABCA1, ABCA2, ABCA5, ABCB6, ABCC10, ABCD3, ABHD17B, ABHD2, ABHD6, ABI2, ABITRAM, ABLIM1, ABRACL, ACACB, ACAD8, ACADM, ACAP2, ACAP3, ACAT2, ACBD4, ACBD5, ACKR3, ACO1, ACOT13, ACOX1, ACOX3, ACP6, ACSL1, ACTR2, ADAMTS1, ADAMTS5, ADCY6, ADCY9, ADD1, ADD3, ADGRL1, ADGRL2, ADNP, ADO, AFF1, AFF4, AGAP3, AGFG1, AGL, AGO1, AGO4, AGPS, AHCTF1, AHNAK, AHNAK2, AHR, AIRIM, AJUBA, AK3, AKAP1, AKAP9, AKR1A1, AKR1B1, AKR1C3, AKR7A2, AKR7A3, AKT3, ALAD, ALDH3A2, ALDH7A1, ALDOC, ALG1, ALG13, ALS2, AMFR, AMOTL2, AMT, ANAPC4, ANAPC7, ANGEL2, ANGPTL6, ANK3, ANKFY1, ANKH, ANKHD1, ANKRA2, ANKRD13A, ANKRD13D, ANKRD49, ANKRD6, ANKRD9, ANO10, ANO6, ANP32A, ANP32E, ANPEP, ANTXR1, ANXA4, ANXA8, AP3S2, AP4E1, AP5M1, APCDD1, APEX1, APIP, APLP2, APPBP2, APPL1, APTX, ARF3, ARHGAP19, ARHGAP21, ARHGAP32, ARHGAP35, ARHGAP5, ARHGDIB, ARHGEF5, ARHGEF9, ARID1A, ARID1B, ARID2, ARID5B, ARIH1, ARL17A, ARL4A, ARL4C, ARL5A, ARL6IP5, ARMC8, ARMCX6, ARNT, ARRDC3, ARRDC4, ASAP1, ASB13, ASB7, ASB8, ASF1A, ASH1L, ASIC1, ASMTL, ASPM, ASXL1, ATF7, ATF7IP, ATG14, ATG2B, ATL1, ATM, ATN1, ATOSA, ATP1B1, ATP2B4, ATP5F1C, ATP5F1E, ATP5IF1, ATP5MJ, ATP6V1A, ATP7A, ATP7B, ATRX, ATXN7, AUH, AUNIP, AXL, B3GNT6, B4GALT1, BABAM1, BABAM2, BAZ2B, BBOX1, BBS1, BBS2, BBS4, BBX, BCAP29, BCKDHA, BCL11A, BCL6, BDH2, BEX3, BHLHA15, BHLHE41, BICC1, BICD2, BICRAL, BIVM, BKGD, BLNK, BLTP1, BLTP3A, BLVRB, BMPR1A, BMPR2, BNIP3, BOC, BPTF, BRAF, BRAT1, BRD10, BRD3, BRD8, BRIP1, BRWD3, BTBD3, BTG2, BTN3A3, C15orf40, C18orf21, C19orf53, C1RL, C1S, C21orf91, C2CD5, C6orf136, C7orf25, CA2, CA5B, CABYR, CACHD1, CACNB3, CACNG4, CACYBP, CALCOCO1, CALD1, CALM3, CAMK2G, CAMSAP1, CAMSAP2, CAND1, CAP2, CAPN3, CAPN7, CARD8, CARF, CARHSP1, CASKIN2, CASP1, CASP2, CASP6, CASP8, CASP8AP2, CAT, CAV1, CAVIN3, CBFA2T2, CBL, CBR1, CBR4, CBX1, CBX3, CBX5, CBX6, CC2D1A, CCAR1, CCDC14, CCDC191, CCDC28A, CCDC39, CCDC50, CCDC6, CCDC8, CCDC80, CCDC85B, CCL2, CCL28, CCNG1, CCNL1, CCSAP, CCSER2, CD109, CD200, CD44, CD47, CDC14B, CDC16, CDC25B, CDC27, CDC40, CDC42EP3, CDC42EP4, CDC42SE1, CDC42SE2, CDC7, CDCA2, CDCA7, CDK19, CDK2AP1, CDK5, CDK6, CDKN1B, CDKN2B, CDR2, CDR2L, CDS1, CDV3, CEL, CELSR1, CELSR2, CENATAC, CENPU, CENPV, CEP162, CEP43, CEP44, CEP68, CEP78, CERK, CERS6, CFAP251, CFAP44, CFAP91, CFB, CFL2, CFLAR, CGGBP1, CGN, CHD2, CHD4, CHD6, CHD8, CHFR, CHI3L1, CHRM5, CHRNE, CIAO2A, CIRBP, CIT, CKAP2, CKB, CKLF, CKS1B, CLASP1, CLCA4, CLCC1, CLCF1, CLDN1, CLDN15, CLDN8, CLIC3, CLIP1, CLIP4, CLK1, CLK2, CLK4, CLNS1A, CLP1, CNN3, CNNM3, CNOT4, CNP, CNPY2, CNTN1, CNTNAP3, COA3, COASY, COBLL1, COG1, COL11A1, COL12A1, COL1A1, COL1A2, COL27A1, COL5A1, COL5A2, COMMD3, COMMD7, COMMD9, COP1, COQ3, COQ4, COQ9, CORO6, COX4I1, COX5A, COX6A1, COX7B, CPNE2, CPOX, CPSF4, CPSF6, CPT1B, CRBN, CREB3L2, CREB3L4, CREBL2, CRIPT, CRLF3, CRYAB, CRYBB2, CRYZL1, CSAD, CSNK1G1, CSPP1, CSRP2, CSTF3, CTBP1, CTDSP2, CTDSPL, CTNND1, CTPS2, CUEDC2, CUL4B, CWC15, CXADR, CXCL14, CXXC5, CYB561A3, CYB5A, CYP1A2, CYP1B1, CYP2R1, CYP39A1, CYTH3, DAG1, DALRD3, DAPK1, DBF4, DBI, DCAF5, DCAF8, DCBLD2, DCP2, DCTN3, DDB2, DDHD2, DDX11, DDX17, DDX6, DEAF1, DENND11, DENND1B, DENND2B, DENND4B, DENND4C, DEPP1, DESI1, DHCR24, DHCR7, DHFR, DHRS3, DHTKD1, DHX30, DHX32, DHX40, DHX8, DIDO1, DIP2C, DKK1, DKK3, DLGAP1, DLL1, DMD, DMTF1, DMXL2, DNAJB4, DNAJC13, DNAJC6, DOCK5, DOCK7, DOCK9, DOP1A, DPCD, DPP7, DRC11, DRC9, DSP, DST, DSTN, DSTYK, DTWD1, DTX3L, DTX4, DTYMK, DUS2, DUSP22, DUSP3, DVL2, DYNC1LI2, DYNC2I2, DYNC2LI1, DYNLL1, DYNLL2, DYRK1A, DZANK1, DZIP1, ECHDC1, EEF2K, EFCAB14, EFHC1, EFNA1, EFNB3, EFS, EGFR, EHD2, EHD3, EHF, EHMT1, EHMT2, EID2, EIF2B1, EIF2B4, EIF4E2, EIF4G3, ELAVL1, ELF1, ELF2, ELMO2, ELMO3, ELMOD3, EML3, EMP2, ENAH, ENOSF1, ENPP5, ENTREP1, ENTREP3, EOLA1, EPB41, EPB41L4B, EPC1, EPHA1, EPHA4, EPHX1, EPM2AIP1, EPN3, EPS8L2, ERAL1, ERBB2, ERBB3, ERBIN, ERCC5, ERMARD, ESD, ESRP2, ESS2, ETAA1, ETV6, EVA1C, EVL, EXD2, EXOC3, EXOG, EZH1, EZH2, F2R, F8A1, FADS2, FAHD1, FAHD2A, FAM120AOS, FAM13A, FAM168A, FAM171A1, FAM234B, FAM76B, FANCF, FANCG, FANCL, FARP1, FAT2, FBXL2, FBXO22, FBXO32, FBXO46, FBXO6, FBXO9, FBXW7, FCHO2, FDX1, FECH, FEM1B, FERRY3, FGD4, FGF1, FGF11, FGF22, FGFR2, FHIP2A, FHOD3, FIGN, FIRRM, FKBP1B, FKBP3, FLOT1, FLOT2, FMC1, FMR1, FN1, FNBP1, FNBP1L, FNDC3B, FNTB, FOCAD, FOSL2, FOXK2, FOXN2, FOXO1, FOXP1, FPGT, FRMD4A, FSAF1, FTL, FXYD3, FZD1, FZD4, FZD7, GAB1, GABBR1, GABPB2, GABRP, GALNT11, GALNT2, GALNT5, GALT, GAS1, GATA3, GATA6, GATAD1, GATAD2B, GATD3, GBP2, GCA, GCC2, GCLC, GCLM, GFOD1, GFRA4, GGPS1, GLCCI1, GLIS1, GLIS3, GLOD4, GLS, GLT8D1, GMPR2, GNAL, GNAS, GNG12, GNPAT, GNPTG, GNRH1, GOLGA1, GOPC, GORAB, GPALPP1, GPC4, GPD1L, GPNMB, GPR155, GPRASP2, GPRC5C, GPSM2, GPX2, GRAMD2A, GRB2, GRHL2, GRHPR, GRIA3, GRTP1, GSE1, GSN, GSTA4, GSTM1, GSTM2, GSTO2, GSTT2, GTF2I, GTPBP8, GUCY1A1, GUCY1B1, GULP1, GYG1, H1-10, H1-2, H1-4, H2AC13, H2AC14, H2BC12L, H2BC21, H2BC5, H2BC9, H3C2, H3C4, H3C7, HACE1, HADH, HAPSTR1, HAUS1, HAUS3, HDAC1, HDHD2, HEATR1, HEBP1, HEBP2, HELZ, HEPH, HERC1, HES2, HEXIM1, HFE, HGH1, HIBADH, HIBCH, HILPDA, HINFP, HIP1R, HIPK3, HLTF, HMCN1, HMG20B, HMGA2, HMGN2, HMGN3, HNRNPC, HNRNPH1, HNRNPH3, HNRNPL, HNRNPU, HOXA1, HOXA3, HOXA5, HOXA7, HOXA9, HOXB2, HOXC6, HOXC9, HP1BP3, HPS1, HPS3, HPS5, HS6ST1, HSD3B7, HSF2, HSPA1A, HSPA1B, HSPB1, HSPB6, HSPB8, HSPBAP1, HTATIP2, HUWE1, ICAM1, ICE2, ID2, ID3, ID4, IDH1, IDH2, IFIH1, IFIT5, IFITM1, IFNLR1, IFT22, IFT25, IFT27, IFT52, IFT80, IFT81, IGF1R, IGFBP5, IGFBP7, IGSF3, IHH, IL17D, IL17RA, IL17RB, IL27RA, IMPA2, ING4, INHBA, INHBC, INPP4A, INPP5D, INPP5E, INPPL1, INSR, INTS14, INTS6L, INTS8, INVS, IP6K2, IQCE, IRAK1BP1, IRF2, IRF5, IRS2, IRX1, IRX2, IRX3, IRX5, ISCA2, ISCU, ITGAE, ITGB8, ITGBL1, ITSN1, IVNS1ABP, JADE1, JAG2, JAK1, JAZF1, JDP2, JMJD1C, JMY, JPH2, JRK, KANK4, KBTBD6, KCNK4, KCNS3, KCTD3, KDM3A, KDM3B, KDM4A, KDM4B, KDM6A, KHDC1, KIAA0753, KIAA1217, KIF11, KIF1B, KIF20A, KIF3A, KIF3C, KIFBP, KIFC2, KLC4, KLF14, KLF4, KLF8, KLHDC1, KLHDC2, KLHL13, KLHL24, KLHL7, KLHL8, KLK7, KLK8, KMO, KMT2A, KMT2C, KMT2E, KNL1, KPTN, KRABD4, KREMEN1, KRIT1, KRT23, KYAT1, L3MBTL1, LACTB2, LARP1B, LARP4, LARS2, LASP1, LATS1, LCA5, LCOR, LCORL, LDB1, LDOC1, LEPR, LFNG, LGALS1, LGALS3, LGALS8, LGALSL, LGR4, LGTN, LHFPL6, LIAS, LIFR, LIG1, LIMD1, LIMK2, LIMS1, LINGO2, LINS1, LMCD1, LMO7, LMX1B, LOXL2, LPAR6, LPCAT4, LRATD1, LRIG3, LRP11, LRP4, LRR1, LRRC37B, LRRC57, LRRN1, LSM5, LSM6, LSM8, LSS, LTB4R, LTBP2, LUC7L3, LXN, LYN, LYPLAL1, LYSMD4, LYST, LZTS2, M6PR, MAF, MAGI1, MAGI3, MALSU1, MAML2, MANEA, MAP2K5, MAP3K12, MAP3K2, MAP3K3, MAP3K5, MAP4, MAP4K5, MAPK7, MAPK8IP3, MARCKS, MARCKSL1, MARF1, MARK1, MARVELD1, MAT2B, MATCAP2, MATN2, MBD5, MBNL1, MBNL2, MCC, MCCC1, MCCC2, MCM6, MCM7, MCM9, MDFIC, MDH1, MDM2, MDM4, MED13, MED13L, MED23, MED31, MEGF9, MEIS1, MEIS2, MEN1, MEST, METTL13, MFAP3L, MFF, MGARP, MGAT4B, MGAT5, MGME1, MGP, MGST1, MGST3, MIB2, MICA, MICALL2, MID1, MIF, MINDY3, MINK1, MIP, MIPEP, MIS18BP1, MITF, MKRN1, MKRN2, MLLT10, MLLT11, MLLT6, MLXIP, MMP2, MMP24, MOB3B, MORN2, MOSPD1, MPC1, MPDZ, MPHOSPH8, MPHOSPH9, MPPE1, MPRIP, MPZL2, MR1, MRE11, MRPL19, MRPL30, MRPL33, MRPL34, MRPL35, MRPL37, MRPL41, MRPL43, MRPL57, MRPL9, MRPS14, MRPS15, MRPS24, MRPS27, MRPS33, MRTFA, MRTFB, MSH5, MSI2, MTA3, MTCL1, MTERF2, MTF2, MTFMT, MTFR1, MTFR1L, MTIF3, MTMR11, MTMR4, MTR, MTUS1, MTX3, MUC1, MUC5AC, MVB12B, MXI1, MXRA5, MYBL1, MYCBP, MYH10, MYL5, MYL6, MYLK, MYO18A, MYOF, MYT1, N4BP1, N4BP2L2, NAA16, NAB1, NAGPA, NAPA, NAPEPLD, NASP, NAV1, NAV2, NCAPD3, NCK1, NCOA1, NCOA2, NCOR1, NDN, NDUFA11, NDUFA2, NDUFA6, NDUFB1, NDUFB10, NDUFB11, NDUFB4, NDUFC1, NEBL, NEDD1, NEIL1, NEK1, NEK3, NEK6, NEK7, NELFA, NELL2, NEXN, NF1, NF2, NFE2L3, NFIA, NFIB, NFIC, NFIX, NFS1, NHS, NHSL3, NID1, NIF3L1, NIN, NIPBL, NIPSNAP1, NIPSNAP2, NISCH, NIT2, NKTR, NLGN4X, NLRX1, NME4, NMI, NMT2, NNAT, NNT, NOD1, NOL3, NPL, NPRL2, NQO1, NR1H3, NR2C2, NR2F2, NR2F6, NRBP2, NRDC, NREP, NSD3, NSF, NSFL1C, NSL1, NSMCE4A, NT5C2, NT5DC1, NTAN1, NTF4, NTPCR, NUAK1, NUCKS1, NUDT12, NUDT22, NUMA1, NUP210, NUP42, OAT, OBSCN, OBSL1, OGA, OGFRL1, OGT, OLFML2A, OMA1, OPRPN, OR2F1, ORC4, OSBPL10, OSBPL1A, OSBPL3, OSBPL9, OSER1, OSGEPL1, PABPN1, PACS2, PAFAH1B3, PAGR1, PAK1, PAK4, PALMD, PALS1, PAM, PAMR1, PAN2, PANK3, PAPOLA, PAPOLG, PARP12, PARP8, PARS2, PASK, PATJ, PAWR, PAXBP1, PAXIP1, PBX1, PBX3, PBXIP1, PCDH19, PCDHGC3, PCF11, PCGF3, PCLAF, PCLO, PCM1, PCMTD1, PCNA, PCNP, PCNT, PCYOX1, PDCD1LG2, PDCD4, PDCD5, PDE1C, PDE4D, PDE4DIP, PDE6D, PDE7A, PDPR, PDS5B, PDZRN3, PER1, PER2, PEX1, PEX11B, PGAP1, PGM1, PHACTR2, PHACTR4, PHB2, PHC1, PHF10, PHF11, PHF12, PHF21A, PHF3, PHF6, PHIP, PHKB, PHLDB3, PHLPP1, PHPT1, PHYH, PIAS1, PIAS2, PIAS3, PIGB, PIGL, PIGV, PIGZ, PIK3C2A, PIK3C2B, PIK3CB, PIK3R1, PIK3R3, PIK3R4, PILRA, PILRB, PIP5K1B, PIR, PKIG, PLA2R1, PLAAT3, PLAGL1, PLCB4, PLCG1, PLD1, PLEKHA2, PLEKHA5, PLEKHB2, PLEKHF2, PLEKHG2, PLK2, PLPP1, PLSCR1, PLSCR4, PLXDC1, PLXDC2, PM20D2, PML, PNISR, PNPLA2, POGZ, POLA2, POLD3, POLDIP3, POLI, POLK, POLR2J, POLR2K, POLR2L, POLR3GL, POMT1, POP5, POPDC1, POPDC3, PPA2, PPFIBP1, PPFIBP2, PPHLN1, PPIL3, PPIP5K2, PPM1A, PPM1B, PPM1D, PPM1F, PPME1, PPOX, PPP1R12B, PPP1R16A, PPP1R3B, PPP1R3C, PPP1R3D, PPP1R3E, PPP2R5E, PPP4R3B, PPT2, PPWD1, PRB1, PRDM2, PRDX2, PREP, PRICKLE1, PRICKLE2, PRICKLE4, PRIM1, PRKAA1, PRKAB2, PRKACA, PRKACB, PRKAG2, PRKAR2A, PRKCA, PRKCH, PRKCI, PRKD2, PRKD3, PRKRA, PRKX, PRMT2, PRO2268, PRODH, PROM1, PROM2, PRORP, PRPF18, PRPF39, PRPSAP1, PRRC2B, PRRX1, PRSS12, PRSS23, PRSS33, PRXL2B, PSIP1, PSMB4, PSMB9, PSME4, PSPH, PTAR1, PTCD2, PTEN, PTGFRN, PTGR1, PTK2, PTMA, PTN, PTPN4, PTPRK, PTPRO, PTTG1, PURA, PXK, PYGL, PYROXD2, R3HDM1, RAB11FIP2, RAB13, RAB27A, RAB28, RAB29, RAB30, RAB33B, RAB34, RAB3GAP1, RAB3IP, RAB40B, RAB40C, RAB4A, RAB7B, RABGAP1L, RABL2B, RACGAP1, RAD21, RAD51C, RAD52, RAD54B, RALBP1, RANBP2, RAP1A, RARRES1, RASAL2, RASSF4, RASSF9, RAVER2, RBBP6, RBBP8, RBBP9, RBL2, RBM14, RBM17, RBM26, RBM39, RBM4B, RBM5, RBMS2, RBMS3, RBMX2, RBPMS, RCBTB1, RCBTB2, RCHY1, RCOR3, RECK, RECQL5, REPIN1, REPS1, RERE, RETREG2, REV3L, REXO2, RFC4, RFX2, RFX5, RFX7, RFXAP, RGL2, RGS2, RHOBTB3, RHOQ, RHOT1, RIC8A, RIGI, RIMKLB, RIMS2, RIN2, RIPK4, RMDN1, RMP64, RNASE1, RNASE4, RNASEH2A, RNASET2, RNF115, RNF135, RNF144B, RNF152, RNF187, RNF207, RNF213, RNF217, RNF38, RNF44, RNPC3, RNPEP, ROCK2, ROR1, RPA1, RPL13A, RPL37A, RPL39, RPL41, RPP38, RPRD1A, RPRD2, RPS16, RPS18, RPS19, RPS25, RPS27, RPS27L, RPS28, RPS5, RPS7, RPUSD3, RRAGC, RSBN1, RTL8C, RTN3, RUFY1, RUFY3, RUNX1, RUSC1, RWDD3, S100PBP, S1PR5, SAC3D1, SACK1D, SAMD9, SAMM50, SAP30, SARS2, SASH1, SATB1, SAV1, SAXO6, SCAF11, SCAF4, SCAI, SCARA3, SCD, SCD5, SCHIP1, SCML1, SCML2, SCN4B, SCNN1A, SCO2, SCP2, SCPEP1, SCRN2, SCRN3, SDK2, SDR39U1, SEC16B, SEC22C, SEC24B, SEC61A2, SECISBP2, SELENOH, SELENOP, SELENOW, SEMA3A, SEMA3F, SEMA4D, SEMA4F, SEMA4G, SEMA5A, SEMA6A, SEPHS1, SERAC1, SERF1A, SERF2, SERPINA3, SERPINB13, SERPINB3, SERPINB4, SERPINF1, SESN1, SESN3, SETD4, SETMAR, SFPQ, SFSWAP, SFTPB, SFXN1, SFXN3, SGSM2, SH3BGRL, SH3BP5, SH3D19, SH3RF2, SH3YL1, SHANK2, SHPRH, SHROOM3, SIAE, SIN3B, SIRAL2, SIRT3, SIX3, SIX5, SKAP2, SKIC3, SKP2, SLAIN2, SLC11A2, SLC12A2, SLC12A6, SLC24A1, SLC25A12, SLC25A16, SLC25A23, SLC25A27, SLC25A28, SLC25A36, SLC25A40, SLC26A7, SLC27A2, SLC27A3, SLC2A12, SLC2A4RG, SLC34A2, SLC35F6, SLC39A10, SLC44A2, SLC5A6, SLC7A1, SLC9A7, SLX1B, SLX4, SLX4IP, SMAD1, SMAD5, SMARCA2, SMARCC2, SMC2, SMC6, SMN1, SMUG1, SNAP29, SNAP47, SNAPC3, SNAPC4, SNCA, SNN, SNRNP48, SNTB2, SNUPN, SNX1, SNX13, SOCS2, SOCS5, SOD2, SORBS2, SORT1, SOS1, SOSTDC1, SOX4, SOX9, SP1, SPA17, SPAG16, SPARC, SPATA18, SPATS1, SPEN, SPG7, SPIDR, SPIN2A, SPN, SPRY4, SRD5A1, SREK1, SRPX, SRRM1, SRRM2, SRSF11, SSBP2, SSBP3, SSH2, SSH3, SSX2IP, ST3GAL6, ST6GAL1, ST6GALNAC2, ST6GALNAC5, STARD10, STARD5, STAT1, STEAP4, STIM2, STK36, STK38, STMN1, STOML1, STON2, STRADA, STRADB, STRBP, STUB1, STX10, STX16, STX17, STX6, STXBP5, SUCLG2, SUDS3, SUFU, SULF2, SULT1A1, SULT1A3, SUMO2, SUOX, SUPT20H, SWAP70, SYMPK, SYNE2, SYNPO2, SYNRG, SYT8, SYTL2, TAB2, TAB3, TAF4, TAGLN, TALDO1, TASOR, TATDN2, TAX1BP3, TBC1D32, TBC1D4, TBC1D5, TBC1D8, TBC1D8B, TBCC, TBX6, TCEAL4, TCF12, TCF3, TCF4, TCF7L1, TCF7L2, TCFL5, TCP11L1, TCP11L2, TCTA, TDP1, TEAD1, TEAD2, TENT4B, TENT5A, TENT5B, TFAP2A, TFB1M, TFCP2L1, TFDP1, TFDP2, TFEB, TGFB1I1, TGFB2, TGM5, TGOLN2, THBS1, THBS3, THEM4, THRAP3, THRB, THSD1, THYN1, TIA1, TIAL1, TIGD2, TIMM10B, TINCR, TIPE2, TK1, TLE1, TLE4, TLK1, TLR1, TM4SF1, TM7SF3, TMEM126B, TMEM138, TMEM14A, TMEM185A, TMEM237, TMEM42, TMEM43, TMEM80, TMEM94, TMPO, TMPRSS3, TMTC1, TNFAIP2, TNFSF10, TNNI2, TNRC6A, TNS1, TNS3, TOGARAM1, TOMM40L, TOP2B, TOP3A, TOPBP1, TP53AIP1, TP53INP1, TP73, TPD52, TPD52L1, TPGS2, TPM1, TPM2, TPRG1L, TPST2, TRADD, TRAF3, TRANK1, TRIAP1, TRIB2, TRIM2, TRIM22, TRIM32, TRIM35, TRIM38, TRIM4, TRIM47, TRIM59, TRIM6, TRIM62, TRIM68, TRIM74, TRIO, TRMT5, TRPS1, TRPT1, TRUB1, TSC22D3, TSHZ1, TSHZ3, TSLIG3C, TST, TTBK1, TTC13, TTC3, TTC39C, TTC8, TTC9C, TUBA1A, TUBD1, TUBGCP3, TULP3, TULP4, TUT4, TUT7, TXN2, TYMS, TYSND1, UACA, UBA3, UBA7, UBAC1, UBE2D1, UBE2E3, UBE2Q1, UBE2R2, UBE2V1, UBE4B, UBN1, UBR2, UBR5, UBXN2A, UGP2, UGT1A10, UGT8, UHMK1, UHRF1, ULK1, ULK2, UNG, UNK, UPF3A, UQCR10, UQCR11, URGCP, UROS, USF3, USP1, USP15, USP21, USP22, USP28, USP30, USP31, USP35, USP46, USP48, USP54, USPL1, UVSSA, VAMP1, VAMP2, VAMP4, VAMP8, VANGL2, VAT1, VAV3, VCAN, VDAC3, VGLL4, VIPAS39, VIPR1, VMP1, VOPP1, VPS13B, VPS13C, VPS26B, VPS36, VPS45, VPS52, VSNL1, VTCN1, VWA1, WAC, WASF1, WASF2, WASF3, WASHC2A, WASHC2C, WBP1, WDFY1, WDFY3, WDR19, WDR20, WDR33, WDR47, WDR5, WDR5B, WDR91, WDSUB1, WEE1, WNK1, WRAP73, WWP1, WWP2, XPO1, XPR1, XYLT2, YPEL3, YTHDC1, YTHDC2, YTHDF3, YY1, ZBED1, ZBTB16, ZBTB20, ZBTB25, ZBTB26, ZBTB33, ZBTB4, ZBTB44, ZBTB47, ZBTB5, ZBTB8A, ZC2HC1A, ZC3H11A, ZC3HAV1, ZCCHC2, ZDHHC12, ZDHHC13, ZDHHC21, ZEB1, ZFP3, ZFP64, ZFP69B, ZFP90, ZFYVE21, ZFYVE26, ZHX1, ZKSCAN3, ZKSCAN8, ZMAT3, ZMYM1, ZMYM2, ZMYM4, ZMYM5, ZMYM6, ZMYND11, ZNF101, ZNF106, ZNF117, ZNF138, ZNF148, ZNF18, ZNF200, ZNF211, ZNF224, ZNF226, ZNF232, ZNF260, ZNF280D, ZNF292, ZNF300, ZNF304, ZNF331, ZNF337, ZNF33B, ZNF354A, ZNF397, ZNF41, ZNF414, ZNF43, ZNF436, ZNF440, ZNF443, ZNF45, ZNF451, ZNF460, ZNF462, ZNF503, ZNF512B, ZNF514, ZNF518A, ZNF561, ZNF573, ZNF589, ZNF592, ZNF608, ZNF618, ZNF621, ZNF623, ZNF638, ZNF641, ZNF644, ZNF652, ZNF655, ZNF675, ZNF711, ZNF75D, ZNF823, ZNF84, ZNF879, ZNF91, ZNF93, ZNRF1, ZRANB1, ZSCAN26, ZSCAN31, ZWINT, ZYG11B, ZZEF1

Column: pone.0001816.s001.xls-E2F3_down_Bild-Symbol
Genes (1650): AASDH, AASDHPPT, AASS, ABAT, ABCA1, ABCA12, ABCC10, ABCC3, ABHD17A, ABI1, ABI2, ABL2, ACACA, ACAD9, ACBD3, ACIN1, ACLY, ACOT9, ACP3, ACSL3, ACSS2, ADAM8, ADAMTS6, ADAT2, ADGRE2, ADGRF1, ADGRF3, ADIPOQ, AFF3, AFF4, AFG2B, AGAP4, AGO2, AGO3, AGPAT4, AGRN, AHNAK, AHNAK2, AIF1, AJUBA, AK2, AKAP1, AKAP13, AKAP8L, AKT2, ALCAM, ALDH1L2, ALG13, ALOX15B, ALS2CL, AMFR, AMMECR1, AMPD2, AMT, ANAPC1, ANAPC5, ANAPC7, ANGEL1, ANGEL2, ANK3, ANKFY1, ANKHD1, ANKRD11, ANKRD12, ANKRD13A, ANKRD13D, ANKRD17, ANKRD28, ANKS1A, ANO9, ANPEP, ANXA1, AP1G1, AP3D1, AP4B1, AP5M1, APLP2, APOH, APPBP2, APTX, ARAP1, ARAP3, ARF1, ARFGEF2, ARFIP2, ARHGAP18, ARHGAP21, ARHGAP8, ARHGEF10, ARHGEF18, ARHGEF2, ARHGEF28, ARHGEF3, ARHGEF7, ARIH1, ARL17A, ARL5A, ARMCX2, ARMCX3, ARNT, ARTN, ASAP2, ASH1L, ASL, ASNS, ATF7IP, ATL2, ATOSB, ATP10D, ATP2B4, ATP5F1C, ATP5IF1, ATP5MJ, ATP6V0A1, ATP6V0A2, ATP7B, ATP8A1, ATR, ATRX, ATXN7L1, AVL9, AXIN1, B3GNT3, B4GALT1, BAIAP2, BAIAP2L1, BAZ2A, BAZ2B, BBS4, BBX, BCAR3, BCL10, BCL11A, BCL9L, BCLAF1, BCO2, BCORL1, BDKRB2, BDP1, BHLHE40, BIN3, BIRC3, BIRC6, BLTP1, BLZF1, BMAL1, BMP1, BPTF, BRAF, BRD10, BRWD3, BTN2A1, BTN2A2, BYSL, C19orf12, C1orf52, C6, C6orf141, C8B, C8orf76, CA12, CA5B, CABP5, CACNG4, CACTIN, CAD, CALD1, CALM2, CALU, CAND1, CAP2, CAPN15, CAPN2, CAPN3, CAPZA2, CARD10, CARS1, CASP1, CASP10, CASP14, CASP8AP2, CAST, CBLC, CBS, CBX3, CC2D1B, CCAR1, CCDC174, CCDC186, CCDC32, CCDC50, CCDC80, CCDC90B, CCN4, CCND1, CCNL1, CCNT2, CCT2, CD109, CD274, CD44, CD53, CDC42BPA, CDC42SE1, CDH1, CDK10, CDK12, CDK3, CDK5RAP3, CELF1, CELSR1, CELSR2, CEP170, CEP68, CES2, CFLAR, CGN, CHAT, CHD1, CHD4, CHD8, CHD9, CHST11, CHTOP, CIAO1, CKAP4, CLASP2, CLCN4, CLDN23, CLIC5, CLSTN1, CLTC, CLTCL1, CMIP, CMTM1, CMTM7, CNNM3, CNOT4, CNOT7, CNPY2, COA7, COG3, COL12A1, COL18A1, COL1A1, COL27A1, COL3A1, COL4A1, COL4A2, COL4A5, COL4A6, COL5A1, COL5A3, COL6A1, COL7A1, COL8A2, COQ3, COQ9, CORO1A, CORO1B, CORO1C, COX6A1, CPD, CPEB4, CPNE1, CPNE3, CRAMP1, CRBN, CREB1, CREB5, CRHR2, CRIM1, CRISPLD2, CRX, CRYBG2, CSAD, CSF1R, CSNK1A1, CSPP1, CSRNP1, CSRNP2, CSTF3, CTNNB1, CTTN, CTTNBP2NL, CUL5, CUL7, CUTC, CXCL2, CXCL3, CXCL8, CYB561, CYP1A2, CYP1B1, CYP4F11, CYTH2, DAB2, DAB2IP, DAPP1, DCAF4, DCAF8, DCBLD1, DCP2, DCUN1D4, DCUN1D5, DDX11, DDX17, DDX18, DDX21, DDX24, DDX27, DDX31, DDX47, DDX5, DDX50, DEAF1, DELE1, DENND1B, DENND2C, DGKA, DHCR7, DHRS1, DHX15, DHX29, DHX30, DHX33, DHX34, DHX36, DIS3, DKK1, DKK3, DLG1, DLG5, DMAC1, DMTF1, DNAAF9, DNAJC11, DNAJC16, DNAJC2, DNAJC7, DNHD1, DNM1L, DOCK1, DOCK5, DOCK6, DOCK9, DOP1A, DPAGT1, DPH7, DROSHA, DST, DTWD1, DUOX1, DUS1L, DUSP16, DUSP22, DUSP4, DUSP6, DYNC1H1, DYNC1I2, DYNC1LI2, DYNC2H1, ECPAS, EDC4, EDEM3, EDN1, EDRF1, EFR3B, EFTUD2, EGFR, EHBP1, EHD3, EHF, EIF1, EIF2B4, EIF3B, EIF3E, EIF3M, EIF4A1, EIF4A2, EIF4E2, EIF4G1, EIF5, EIF5B, ELF1, ELL2, ELMO3, ELP1, ELP2, EMC1, EMG1, EMP1, EMP3, ENC1, ENO1, ENOSF1, ENTR1, EOLA1, EP400, EPG5, EPHA1, EPHA2, EPHA4, EPHB3, EPPK1, EPRS1, EPS8L1, ERAP1, ERBB3, ERCC1, ERCC3, EREG, ERICH1, ERMP1, ERRFI1, ESF1, ESRRA, ESYT1, ETNK1, ETS1, ETS2, ETV6, EWSR1, EXOC1, EXOG, EZH1, F3, FAM120A, FAM13B, FAM219B, FAM3C, FANCD2, FANCI, FANCL, FAR1, FARSB, FASN, FASTKD2, FASTKD4, FAT2, FBN2, FBRS, FBXL12, FBXL18, FBXO11, FBXO22, FBXO28, FBXO3, FBXW7, FCF1, FCHSD1, FDFT1, FDPS, FERMT1, FGD6, FGFBP1, FGFR1OP2, FHIP2B, FHOD3, FJX1, FKBP11, FKBP15, FKBP1A, FLAD1, FLNB, FLRT3, FLYWCH1, FMNL2, FN1, FNBP4, FNDC3B, FOXN2, FOXP1, FRA10AC1, FRAS1, FRMD4A, FRMD4B, FRYL, FSAF1, FST, FSTL3, FUBP1, FUBP3, FUS, FXR1, FXYD5, FYN, FYRD1, G0S2, GABPB2, GABRE, GADD45A, GAK, GALNT2, GART, GAS2L1, GATAD1, GCLC, GCN1, GCNA, GDAP2, GEMIN5, GFM1, GGA1, GGA3, GGCT, GGCX, GGNBP2, GHRHR, GJB3, GLG1, GLS, GLYATL1, GNE, GNG12, GOLGA2, GOLGA6A, GON4L, GOPC, GOSR2, GPALPP1, GPAM, GPATCH2, GPATCH2L, GPATCH4, GPBP1L1, GPD1L, GPRC5A, GPSM1, GRIA3, GRID1, GRIK3, GRIK5, GSDME, GSN, GSPT1, GSTO1, GTF2A2, GTF2H2, GTF2H4, GTF3C1, GTF3C3, GTF3C4, GTPBP8, GUCY1A1, HACD2, HBEGF, HDAC7, HEATR1, HECTD1, HELZ2, HEMK1, HERC1, HERC4, HFE, HGS, HIP1R, HIPK2, HLA-DRB3, HM13, HMGA2, HMGCR, HMGCS1, HNRNPA1, HNRNPC, HNRNPL, HNRNPM, HNRNPR, HPS4, HPS5, HS3ST1, HSP90AB1, HSPA1A, HSPA1B, HSPA8, HSPG2, HTATIP2, HYI, ICAM1, IER5, IFI16, IFIH1, IFNE, IFNLR1, IGF2R, IGSF8, IKBKB, IKBKG, IKZF1, IL13RA2, IL1A, IL1B, IL1R2, IL1RAP, IL4R, IL6, IL6R, INAVA, ING4, INHBA, INO80C, INPP5B, INPP5E, INSL3, INTS11, INTS6L, IPO11, IPO4, IPO8, IQCB1, IQGAP1, IRF5, IRGQ, IRS1, ITCH, ITGA2, ITGA3, ITGA5, ITGB4, ITGB6, ITGB8, ITGBL1, ITPRIP, IVD, JAG1, JAK1, JPH3, KANK1, KANK3, KAT5, KATNBL1, KCNJ13, KCNK4, KCNN1, KCNN4, KCTD14, KDELR2, KDM1A, KDM4A, KDM4B, KDM4D, KDM5B, KHDRBS1, KHNYN, KIAA1217, KIDINS220, KIF13A, KIF1B, KIRREL1, KIZ, KLC1, KLF5, KLF6, KLF7, KLF8, KLHL28, KLHL8, KLK6, KLK7, KMT2A, KMT2C, KMT5B, KPNB1, KRR1, KRT16, KRT18, KRT19, KRT6A, KRT75, KRT76, KRT86, KRTAP1-5, KRTAP10-12, KRTCAP2, KYAT1, L3MBTL2, LACTB, LAMA1, LAMA3, LAMB1, LAMB3, LAMC2, LARP4, LARP4B, LARP7, LARS2, LATS2, LDLR, LGALS3, LGALS3BP, LIF, LIMS1, LINS1, LIPG, LMTK3, LNPEP, LONP2, LPAR5, LPIN1, LPP, LRATD2, LRBA, LRCH3, LRIG2, LRPPRC, LRRC32, LRRC37A, LRRC43, LRRC8E, LRRFIP1, LSS, LTA4H, LTBP1, LTBP2, LTBP3, LTN1, LTV1, LUC7L, LUC7L3, LUZP1, LYAR, LYPD3, LYST, MACF1, MACROH2A1, MAEA, MAK16, MALL, MALT1, MANBA, MAOA, MAP3K14, MAP3K20, MAP3K7, MAPKAP1, MASP2, MAST4, MATR3, MAU2, MAX, MBD1, MBNL1, MBNL2, MCCC2, MCL1, MCTP2, MDH1, MDM4, MDN1, MEAK7, MECOM, MED13, MED13L, MED23, MED31, MELTF, MEMO1, METAP2, METTL1, METTL15, METTL3, MFN1, MFNG, MGP, MGST1, MIA2, MICAL2, MICALL2, MIGA2, MKLN1, MKNK1, MKNK2, MKRN2, MLLT10, MLLT11, MMAA, MMP3, MMP9, MMS19, MOBP, MOCOS, MOGS, MORF4L2, MOV10, MPHOSPH8, MPP1, MPRIP, MPZL2, MRC2, MRPL35, MRPS18B, MRPS30, MRPS6, MSI2, MSMO1, MSRA, MST1R, MTAP, MTF2, MTHFD1, MTHFR, MTMR1, MTMR9, MTO1, MTPAP, MTR, MUC1, MYBBP1A, MYC, MYCBP2, MYD88, MYH10, MYH11, MYO10, MYO18A, MYO19, MYO1B, MYO1C, MYO6, MYOF, MYORG, MYSM1, N4BP1, N4BP2L2, NAA15, NAA16, NAA35, NACA, NADSYN1, NAIP, NAMPT, NAT9, NBEAL1, NBEAL2, NBPF12, NBR1, NCDN, NCKAP5L, NCLN, NCOA3, NCSTN, NDUFB8, NECAP2, NECTIN2, NEK1, NEK6, NEK8, NELFCD, NEMF, NET1, NEURL1, NF1, NFAT5, NFKB2, NFKBIA, NFKBID, NFKBIZ, NFRKB, NFXL1, NIBAN2, NID2, NIFK, NIPBL, NKRF, NKTR, NLE1, NLK, NLRP1, NLRP2, NMT1, NOAZFP, NOC2L, NOC3L, NOC4L, NOD1, NOL11, NOLC1, NOM1, NOMO2, NOP16, NOTCH1, NOTCH2, NPAS2, NPC1, NPEPPS, NPHP3, NPRL3, NR1D1, NR2C2, NR3C1, NRDC, NRG1, NRP1, NSD1, NSFL1C, NSUN2, NSUN4, NSUN5, NT5C1B, NTMT1, NUAK2, NUDCD2, NUDCD3, NUFIP1, NUMB, NUP153, NUP42, NUP58, NUP85, OBSCN, OCIAD1, ODC1, ODF2, ODF2L, OFD1, OGA, OGT, OMA1, OPLAH, OR1D2, ORC4, OSBP2, OSBPL10, OSBPL3, OSBPL8, OSER1, OTUD6B, OTUD7B, P2RY13, PABPN1, PALLD, PANK3, PANK4, PAPOLA, PAQR6, PARD3, PARG, PARP4, PARVA, PATJ, PC, PCCA, PCDHB10, PCF11, PCGF3, PCK2, PCLO, PCNX1, PCSK6, PDCD11, PDCD6IP, PDE4B, PDE4C, PDE4D, PDE4DIP, PDLIM2, PDLIM5, PDP1, PDSS1, PDZD2, PER1, PER3, PEX1, PEX5, PFAS, PFKFB2, PFKFB4, PGBD3, PGK1, PGM2, PHACTR2, PHF10, PHF11, PHF20, PHF20L1, PHKA2, PHLDA1, PHLDB2, PHLDB3, PI4KA, PIAS1, PICALM, PIEZO1, PIGG, PIGL, PIK3C2A, PIK3R3, PIK3R4, PIN4, PIP5K1A, PISD, PITPNB, PKM, PKN2, PKP1, PKP4, PLA2G4B, PLA2R1, PLAT, PLAU, PLAUR, PLCB2, PLCB4, PLEC, PLEKHA5, PLEKHA7, PLEKHG2, PLEKHG3, PLEKHG5, PLIN3, PLK2, PLOD3, PLSCR1, PLXDC2, PLXNB1, PLXNB2, PMAIP1, PMEPA1, PMPCA, PNISR, PNKP, PNN, PNPT1, POGK, POLD2, POLG, POLK, POLR1B, POLR1C, POLR1G, POLR2H, POLR3A, POLR3B, POLR3E, POLRMT, POP1, PPA2, PPARD, PPAT, PPFIBP1, PPIA, PPIF, PPIG, PPM1F, PPM1K, PPOX, PPP1R10, PPP1R13L, PPP2R2A, PPP2R3C, PPP2R5C, PPP6R3, PPRC1, PPT2, PPTC7, PREPL, PRICKLE1, PRKAA1, PRKAG2, PRKAG3, PRKAR1A, PRKCSH, PRKD2, PRKRA, PRMT5, PRMT8, PROCR, PROM1, PROM2, PROSER2, PRP4K, PRPF38B, PRPF39, PRPF6, PRPS2, PRRC2C, PRSS33, PSMA3, PSMB1, PSMD7, PSME4, PTBP2, PTEN, PTER, PTGFRN, PTGS1, PTGS2, PTPN12, PTPN13, PTPN4, PTPRE, PTPRF, PUM1, PUM3, PUS1, PWP1, PXDN, PYGL, PYGO2, QDPR, QRSL1, QTRT2, RAB11FIP1, RAB11FIP2, RAB18, RAB3GAP1, RAB3GAP2, RAB43, RAB4B, RABEPK, RABGAP1, RABGEF1, RABGGTB, RACK1, RAD23B, RAF1, RALGAPA1, RAMP3, RAP1A, RAP1GDS1, RAPGEF6, RAPGEFL1, RAPH1, RARA, RARRES1, RARS1, RASA1, RASA2, RASAL2, RASSF4, RASSF6, RBAK, RBBP6, RBFOX2, RBM19, RBM25, RBM26, RBM27, RBM39, RBM4, RBM4B, RBM5, RBM8A, RBMS2, RC3H2, RCC1, RDH11, RDH8, RELL2, REV1, REV3L, REXO2, RFFL, RFX5, RGR, RGS12, RHBDF2, RHBDL2, RIC8A, RIGI, RIMS3, RINT1, RIOK3, RIOX2, RLIM, RMND1, RMP64, RNF123, RNF169, RNF207, RNF213, RNGTT, RO60, RPL10, RPL17, RPL23, RPL37A, RPL5, RPRD1A, RPS14, RPS16, RPS21, RPS24, RPS6, RPUSD3, RRBP1, RRP12, RRP36, RSF1, RSRP1, RTCA, RTKN, RTN3, RTN4, RTTN, RUFY1, RUFY2, RUFY3, RUNX1, RUVBL2, RWDD3, S100A10, S100A3, S100A6, SAMD4A, SAP30L, SARM1, SART3, SAV1, SBF1, SBF2, SBNO2, SCAF11, SCAF4, SCD, SCFD1, SCML1, SCNN1A, SCRIB, SDAD1, SDCBP2, SDCCAG8, SDHA, SDR39U1, SEC16A, SEC22C, SEC23IP, SEC24A, SEC31A, SEC31B, SEC61B, SECISBP2, SECTM1, SELENOI, SEMA4B, SEMA4F, SENP6, SEPSECS, SERPINA3, SERPINB1, SERPINB5, SERPINE1, SESN2, SETBP1, SETD2, SETX, SF1, SF3B1, SF3B6, SFRP1, SFSWAP, SFTPC, SFXN1, SFXN3, SFXN4, SGSH, SGSM1, SH2D3A, SH3BP2, SH3TC1, SH3TC2, SHANK2, SHC1, SHOC1, SIN3B, SKIC8, SLC12A7, SLC13A5, SLC16A5, SLC20A1, SLC22A14, SLC22A15, SLC23A2, SLC25A13, SLC25A16, SLC25A28, SLC25A32, SLC25A37, SLC26A2, SLC26A7, SLC28A2, SLC2A1, SLC2A5, SLC2A6, SLC30A9, SLC39A13, SLC39A14, SLC44A5, SLC4A7, SLC5A6, SLC67A1, SLC6A14, SLC6A4, SLC71A2, SLC7A1, SLF2, SLITRK6, SMAD1, SMARCA4, SMG1, SMOC1, SMTN, SMURF2, SMYD2, SNAPC4, SND1, SNRNP200, SNRNP48, SNRNP70, SNRPA1, SNRPN, SNX5, SON, SORL1, SOS1, SOS2, SOX9, SP1, SP110, SPAG11B, SPATS2L, SPG7, SPIDR, SPINT1, SPOCD1, SPON1, SPRR1B, SPRY4, SPTB, SPTBN5, SQLE, SREBF1, SREK1, SRGAP1, SRGAP2, SRSF1, SRSF11, SRSF6, SRSF7, SSBP1, SSH1, ST3GAL3, ST3GAL5, STAT6, STEAP3, STEAP4, STK17A, STK4, STMN3, STOML3, STON2, STRAP, STX12, STX16, STX1A, STXBP3, SUGP2, SUN1, SUN2, SUPT16H, SUPT20H, SUSD2, SYMPK, SYNCRIP, SYNE2, SYNJ2, SYNJ2BP, SYT14, SYTL1, SYTL2, SYVN1, SZT2, TAB3, TAF15, TAF1C, TAF1D, TAFA2, TAP2, TBC1D22A, TBC1D25, TBC1D3, TBC1D8, TBCD, TCERG1, TCF7L2, TCIRG1, TCL1A, TCP11L2, TDRKH, TDRP, TENM2, TENM4, TENT2, TENT5B, TEP1, TEX13B, TFAP2A, TFB1M, TFCP2, TFEB, TGDS, TGM2, THAP6, THBD, THBS1, THBS2, THBS3, THOC2, THRAP3, THSD1, THUMPD2, TIA1, TIMM22, TIMM8A, TINF2, TJAP1, TLR2, TM4SF1, TM9SF4, TMCC1, TMEM126B, TMEM40, TMEM43, TMEM63A, TMEM80, TMF1, TMPRSS11E, TMPRSS6, TNC, TNF, TNFAIP2, TNFAIP3, TNFRSF10A, TNFRSF11B, TNFRSF25, TNFRSF6B, TNKS2, TNP2, TNPO2, TOB2, TOGARAM1, TOM1L1, TOM1L2, TOMM40L, TOP1, TOX4, TP63, TPCN1, TPM1, TPM4, TPP1, TPP2, TRA2A, TRAF3IP3, TRAPPC8, TRIM11, TRIM13, TRIM14, TRIM25, TRIM38, TRIM56, TRIM66, TRIOBP, TRIP10, TRIP11, TRIP12, TRIP6, TRNT1, TRPM7, TSC22D2, TSEN2, TTC12, TTC14, TTC17, TTC23, TTC9C, TTI2, TUBB2A, TUBE1, TUBGCP6, TXLNG, TXNDC8, TXNL1, TYK2, TYMS, U2AF1, U2SURP, UACA, UAP1, UBAP1, UBAP2, UBE2B, UBE2D3, UBE2H, UBE2O, UBE2W, UBR4, UBR5, UCHL5, UCKL1, UEVLD, UFM1, UGCG, UGGT1, UGGT2, UGP2, UPP1, UQCRC2, URB1, URGCP, URI1, USF3, USO1, USP10, USP11, USP15, USP16, USP21, USP24, USP25, USP31, USP32, USP34, USP35, USP4, USP53, USP54, USP7, USPL1, UTP14A, UTP25, UTP6, UVSSA, VARS1, VASN, VCAN, VCPKMT, VDR, VEGFA, VEZF1, VEZT, VMP1, VPS13B, VPS13C, VPS13D, VPS26A, VPS33B, VPS35, VRK2, WASHC2A, WASHC4, WDFY2, WDR1, WDR19, WDR20, WDR3, WDR33, WDR36, WDR46, WDR49, WDR55, WDR59, WDR73, WDR75, WDR77, WDR89, WDR91, WNK1, WSB1, WTAP, WWTR1, XBP1, XDH, XIAP, XPNPEP1, XPO1, XPO7, XRCC3, XRCC5, YEATS2, YME1L1, YOD1, YTHDC1, YTHDC2, ZBED2, ZBTB11, ZBTB35, ZBTB43, ZBTB44, ZC2HC1A, ZC3H11A, ZC3H12A, ZC3H6, ZC3H7B, ZCCHC2, ZDHHC17, ZFYVE27, ZKSCAN1, ZMYM1, ZMYM2, ZMYM4, ZMYM5, ZMYND8, ZNF106, ZNF134, ZNF142, ZNF146, ZNF148, ZNF195, ZNF202, ZNF211, ZNF215, ZNF226, ZNF236, ZNF24, ZNF281, ZNF3, ZNF343, ZNF397, ZNF419, ZNF432, ZNF443, ZNF451, ZNF462, ZNF491, ZNF502, ZNF512, ZNF518A, ZNF529, ZNF550, ZNF551, ZNF573, ZNF586, ZNF589, ZNF598, ZNF627, ZNF638, ZNF641, ZNF644, ZNF654, ZNF655, ZNF665, ZNF700, ZNF83, ZNG1B, ZNHIT6, ZRANB2, ZRSR2, ZSCAN4, ZXDC
